Paper: PMC9672399
Gene lists read by software from the paper's tables and supplementary files (Rummagene). Names were converted to human gene symbols, whatever the organism studied; row order is not kept.

Column: 41598_2022_23433_MOESM3_ESM.xlsx-Supplementary_Table_1-Supplementary_Table_1_100_most_upregulated_genes_in_dermal_fibroblasts_cultured_in_3D
Caption: < 0.05, out of which 2469 were upregulated in fibroblasts cultured in 3D and **1**  Supplementary Table 1
Genes (87): AVPR1A, SERPINA5, LGR5, CPXM1, GPR88, MAOB, MUC19, CCR1, ENTPD1, LAMC3, NELL1, THBS4, INHBB, PLXDC1, PDZD2, COL4A3, IGF2, ELF3, SLC2A5, NFAM1, MMP13, MMP8, PLCH1, SLC24A3, SLC19A3, GIMAP8, COL10A1, IGDCC4, CHRDL2, COL14A1, IBSP, BHLHE22, FNDC1, HGF, GJA5, TTC23L, TDO2, SAMD5, PCSK6, CMKLR1, TMEM176B, PDZRN4, PLA2G2A, DIO2, CD200, CILP2, RARRES2, CNTN4, CILP, LRRC17, MMP27, FOS, GPM6B, IGF1, SRD5A2, TMEM92, SLAMF8, LTF, RNF175, COL24A1, EHF, EMID1, TMEM176A, SPON1, SLC38A3, OMD, VCAM1, IL10, TRPA1, BPIFB4, PRKAG3, NKD2, IL24, VNN1, TNFRSF8, COL6A5, UBE2QL1, VWA2, RASGRF2, IL19, RGS22, MEGF10, GPC3, HCK, BCAS1, IGSF10, SYT12

Column: 41598_2022_23433_MOESM4_ESM.xlsx-Supplementary_Table_2-Supplementary_Table_2_100_most_downregulated_genes_in_dermal_fibroblasts_cultured_in_3D
Caption: Supplementary Table 2
Genes (92): CARD16, TRNP1, KRT34, SLC7A14, UBASH3B, CNKSR2, CPNE7, KCNG1, AADACL4, NYAP1, PSG6, BEX5, FCRLB, DLX1, CDH6, SSTR1, OLR1, SCIN, LY6K, ANXA3, THBD, GPR37, TNNT1, NKX3-1, TGFA, ST6GALNAC3, DPF1, IL12A, PRPS1, BEX1, PODXL, PAFAH1B3, SH2D5, CDH4, CHRM2, SUSD5, CPA4, MSTN, GABBR2, NEFM, EPHB1, MMP12, IGSF23, NPTX1, RGS20, MATN2, GATA2, EMCN, PSAT1, SLC6A17, SEC11C, TMOD2, KRT81, GABRA5, KISS1, GJA3, ID1, TMEM255A, FOLR3, RAB39B, P2RX5, SAMD11, PPP2R2B, ZNF536, CALB2, ANO4, NEFL, CEND1, GPER1, COLGALT2, MRAP2, SPP1, LYSMD2, SPHKAP, KRTAP1-5, PSG2, HPSE, ADRA2C, CARD10, ALDH2, CBS, ASB5, WNK4, CATSPER1, C3orf52, LIPH, ADM2, SMS, ZNF560, PSG7, PHGDH, LRRC4

Column: 41598_2022_23433_MOESM5_ESM.xlsx-Supplementary_Table_3-Supplementary_Table_3_Significantly_upregulated_proteins_contained_in_exosomes_derived_from_dermal_fibroblasts_cultured_in_3D
Caption: when comparing the two culture approaches, as shown in the displayed heat map (Fig. **3**)  Supplementary Table 3
Genes (104): SOD2, TPM4, C1QTNF5, JCHAIN, PRG4, COL14A1, SVEP1, STC1, FNDC1, SPARC, DPYSL3, ITGBL1, RARRES2, QSOX1, CPXM1, RCN1, SPOCK1, HMCN1, TNFAIP6, IGFBP4, VCAN, ACTN4, S100A11, IGSF10, LGALS3, FBLN2, DPT, ISLR, MXRA5, COL6A3, CFB, CSPG4, SPON1, FST, CLU, A2M, QPCT, SFRP2, COL16A1, GSN, SOD3, PRDX4, LTBP1, COL6A1, SFRP1, SERPINF1, PSMB4, HAPLN1, NNMT, UGGT1, CCDC80, B2M, WNT5A, EMILIN1, FIBIN, TMSB4X, FBLN1, S100A10, RCN3, CPXM2, MFAP2, MEGF6, PSMA5, UGP2, PLTP, ECM1, COL5A1, PTX3, SLIT3, LAMA2, ECM2, TPM3, AEBP1, ITIH5, MFAP4, CLSTN1, APOE, LOXL3, SERPING1, CSF1, APOD, IL6, PAM, STC2, APP, PRELP, EXT2, MMP19, LUM, CHI3L1, HP, DPP4, ITIH2, NID2, HGF, MAN1A1, GREM1, CTHRC1, CFD, CXCL1, OLFML2B, C3, LOXL4, CILP

Column: 41598_2022_23433_MOESM6_ESM.xlsx-Supplementary_Table_4-Supplementary_Table_4_Significantly_downregulated_proteins_contained_in_exosomes_derived_from_dermal_fibroblasts_cultured_in_3D
Caption: two separate exosomal protein clusters according to the tested cell culture approaches (Supplementary Fig. **4**)  Supplementary Table 4
Genes (111): TUBB3, RPS3, NPTX1, ALDOC, PSMC3, EMILIN2, NOTCH3, PGAM1, HNRNPK, NPM1, PLA2G7, FASN, FLNB, HSPA8, LTBP4, TNXB, RAN, RPS9, COL1A1, CRYAB, AHNAK, EEF2, PABPC1, LOX, CORO1C, HSPB1, LOXL1, PAMR1, SNRPD3, PDCD6IP, IGF2R, HTRA1, ADAMTS13, COL1A2, VASP, CTSK, RPS11, C4A, COPB2, PTPRD, AKR1A1, NUCLEOLIN, GAPDH, YWHAG, STAT1, CTSD, RELN, FKBP10, ACO1, RPSA, TGFB1, F10, AHCY, TCP1, COPG1, CCT2, NDNF, FLNA, EEF1G, AP2B1, GNS, ACTC1, HABP2, PSMD11, PYGB, MMP14, COPA, LDLR, CNTN1, EEF1D, MAN2B1, COL8A1, HSP90AB1, PSMD2, TUBB4B, TUBA4A, ILK, RTN4, HSP90AA1, DYNC1H1, HSPA1B, HSPA13, TUBA1A, HEXB, TUBA1B, RHOA, TLN1, DMBT1, CKM, EIF4A1, FLNC, COPB1, CRTAP, CCBE1, EHD3, FAT1, CAP1, APOB, TUBB, TAGLN2, CCT3, PSAP, RPLP2, PSMD3, VWF, PFKP, ACLY, ACTR1A, COL4A2, SRPX2, PTPRF
